Source: Rummagene, which extracts columns of genes from supplementary tables. Genes are given as human symbols even where the study used another organism, and not in the table's order.

Genes (2093): A2ML1 A4GALT AACS AADAT AAMP AARS1 ABAT ABCA1 ABCA7 ABCC10 ABHD2 ABHD8 ABL1 ABRAXAS2 ACACA ACAD8 ACADVL ACAP1 ACBD4 ACER2 ACIN1 ACO1 ACOT7 ACOXL ACSS3 ACTB ACTG2 ACTN4 ACTR1A ACTR5 ACVR1B ADAM15 ADAM22 ADAM9 ADAMTS16 ADAMTS8 ADAP1 ADAT1 ADAT3 ADCY1 ADCY5 ADCY6 ADCY9 ADH5 ADNP ADORA2B ADRM1 ADSS1 AFAP1 AFG3L2 AGAP5 AGMAT AGO4 AHCYL1 AHDC1 AHNAK AIG1 AJUBA AK4 AKAP12 AKAP7 AKIP1 AKIRIN1 AKT1 AKT2 AKT3 ALAS1 ALDH16A1 ALG10 ALG2 ALG3 ALKBH3 ALMS1 AMMECR1L AMN1 ANAPC15 ANK1 ANKFY1 ANKRD10 ANKRD36 ANKRD39 ANKRD54 ANKRD9 ANKS6 ANO8 ANP32A ANXA1 AP1S1 AP2S1 AP3D1 APBA2 APLP1 APLP2 AQR ARAP3 ARF1 ARF3 ARF4 ARFRP1 ARHGAP11B ARHGAP22 ARHGAP35 ARHGAP39 ARHGAP42 ARHGEF10 ARHGEF40 ARID3B ARL4C ARL8B ARPC2 ARPC5L ARSB ASAP1 ASAP3 ASB1 ASB6 ASB8 ASGR1 ASS1 ASXL1 ATAD1 ATAD2B ATAD5 ATE1 ATOSA ATOX1 ATP1A2 ATP2B1 ATP5F1D ATP5MC1 ATP5PD ATP6V0B ATP6V1B2 ATP6V1C1 ATP6V1F ATP6V1G1 ATP8B2 ATP8B3 ATRIP ATXN2L ATXN7 ATXN7L3 AUNIP AXIN1 AXIN2 B3GALT1 B3GAT1 B3GNT7 B4GALNT3 B4GALT2 B4GALT4 BABAM1 BAD BAG3 BAG5 BBC3 BBS12 BBS5 BCAR1 BCAR3 BCAS4 BCAT2 BCDIN3D BCL11A BCL2L11 BCL2L2 BCL2L2-PABPN1 BCL7C BCL9L BCR BDH1 BDNF BEND7 BID BIK BIN1 BLOC1S1 BLOC1S2 BLVRB BMP7 BNIP3L BOD1 BPHL BRAT1 BRMS1 BSCL2 BSDC1 BSG BTAF1 BTBD2 BTBD3 BTG2 BUB1 C11orf96 C14orf119 C14orf93 C18orf32 C19orf47 C19orf53 C19orf73 C1QTNF6 C1orf216 C1orf35 C20orf96 C22orf23 C22orf39 C3 C3orf18 C6orf132 C6orf89 C8orf82 CA8 CABLES2 CACNA1H CACNA2D2 CACNB3 CACNG6 CACNG7 CADPS CALU CAMK2N2 CAMKK2 CAMSAP3 CAND1 CANX CAPN1 CARD8 CARHSP1 CASP3 CASP8AP2 CASP9 CBR4 CBX5 CBY3 CC2D1A CC2D2A CCDC106 CCDC112 CCDC127 CCDC136 CCDC14 CCDC142 CCDC167 CCDC177 CCDC18 CCDC24 CCDC28A CCDC28B CCDC32 CCDC51 CCDC59 CCDC71 CCDC77 CCM2L CCND2 CCNG2 CCNI CCNJL CCNL1 CCPG1 CCT7 CCZ1 CD200 CD2AP CD2BP2 CD52 CD63 CD9 CDC16 CDC34 CDC42BPA CDC45 CDC50A CDH1 CDH24 CDH3 CDK14 CDK2 CDK5RAP3 CDKAL1 CDKN1C CDS1 CEBPB CEBPD CEBPZ CECR2 CELF1 CELSR1 CENPA CENPL CENPM CENPV CEP112 CEP135 CEP15 CEP170B CFAP300 CFAP95 CFDP1 CGNL1 CGRRF1 CHAF1A CHD1 CHD3 CHD4 CHD6 CHD7 CHD8 CHEK1 CHLSN CHPF CHST12 CHST14 CHST15 CHST6 CIC CILK1 CIRBP CITED2 CKAP4 CKB CKS1B CKS2 CLASP1 CLCN2 CLCN6 CLDN1 CLDN12 CLDN6 CLIC4 CLK3 CLK4 CLMB CLN8 CLP1 CLPSL2 CLSPN CLUH CMTR1 CNIH2 CNNM3 CNOT10 CNOT11 CNOT4 CNTNAP1 COA4 COA8 COBL COG2 COG4 COL14A1 COL16A1 COL18A1 COL23A1 COL2A1 COL5A1 COL5A2 COL7A1 COMMD4 COMMD9 COMTD1 COPA COPZ1 COX19 COX20 COX4I1 COX7A2 COX7C COX8A COXFA4 CPD CPLX2 CPS1 CPT2 CRABP2 CRACD CRAT CRB2 CREB3 CREBL2 CRIP3 CRIPTO CRLF3 CRY2 CRYZL1 CSAD CSF1 CSKMT CSNK1E CTBP2 CTCF CTCFL CTDSP1 CTNND1 CTSC CTU2 CUEDC2 CWC22 CWF19L1 CXCL12 CXCL3 CXCL5 CXXC5 CYB561D2 CYB5A CYB5D1 CYB5R3 CYB5R5 CYBA CYCS CYP2U1 CYP4V2 CYTH2 CZIB D2HGDH DAB2IP DARS2 DBF4 DBN1 DCAKD DCLK1 DCTD DCTN1 DCTN2 DCTN4 DCTPP1 DDA1 DDI2 DDIT3 DDT DDTL DDX19A DDX19B DDX23 DDX31 DDX54 DEAF1 DECR2 DEDD2 DELE1 DENND2B DENND6A DERL3 DGUOK DHDDS DHRS3 DHX15 DHX34 DIAPH3 DLG4 DLGAP1 DMKN DMXL1 DNAAF2 DNAAF4 DNAJB6 DNAJC14 DNAJC16 DNAJC4 DNAJC6 DNM1L DNTTIP2 DOCK5 DOLK DOLPP1 DPCD DPH1 DPH2 DPM1 DPM2 DPM3 DPPA2 DPPA4 DPYSL4 DRAM1 DRG1 DSE DSTYK DTNA DTWD2 DUS1L DUSP16 DUSP6 DVL2 DYM E2F2 E2F3 E2F4 ECE2 ECEL1 ECI2 ECPAS EDEM1 EDF1 EEF1B2 EEF1D EEF1G EEIG1 EFHD2 EFNA2 EFR3A EFS EGLN1 EI24 EIF2AK4 EIF3E EIF3I EIF3K EIF3L EIF4B EIF4E EIF4G1 EIF5A ELAVL2 ELF1 ELF2 ELK4 ELMO1 ELMO3 ELMOD3 ELOVL4 ELOVL7 EMC8 EMILIN2 EML1 EML2 EMP3 ENDOV ENSA ENY2 EP300 EPB41L1 EPHA2 EPHB4 EPN1 EPS15 EPS8L2 ERBB2 ERBB3 ERCC3 ERF ERGIC1 ERGIC2 ERI3 ESPL1 ESPN ESRRA ETAA1 ETF1 ETFA ETFB ETNK2 ETV1 ETV4 ETV5 EVL EXOC1 EXOC7 EXOC8 EXOSC2 EXOSC6 EXT1 EZH1 EZR FABP6 FADS1 FADS2 FADS3 FAHD2B FAM114A1 FAM131A FAM168A FAM174B FAM174C FAM185A FAM193B FAM50B FAM76A FANCE FAR2 FARP2 FASN FAT1 FAT3 FBLIM1 FBLN1 FBN2 FBP1 FBRS FBXL15 FBXL18 FBXL19 FBXL5 FBXL7 FBXO17 FBXO27 FBXO41 FBXO45 FBXO9 FBXW5 FCGRT FCHSD1 FCSK FDXR FEN1 FES FEZ1 FEZF1 FGD4 FGF2 FGFBP3 FGFR2 FGFR3 FGFR4 FGFRL1 FHOD1 FIGN FIGNL1 FIGNL2 FIZ1 FKBP11 FKBP1A FKBP1B FKBP2 FLAD1 FLNB FLNC FLT1 FLT4 FMO4 FNDC8 FOXD3 FOXH1 FOXI3 FOXJ1 FOXK1 FOXO1 FOXO3 FREM2 FSAF1 FSCN1 FSD1 FUBP3 FURIN FUT1 FUT2 FUT8 FZD2 FZD7 G3BP1 GAB2 GABARAP GADD45G GAL GAL3ST1 GALNT10 GALNT12 GALNT5 GALNT7 GAN GANAB GAPDHS GAPVD1 GARIN1B GATAD2A GATD1 GBA2 GCAT GCFC2 GCLM GDF11 GDF15 GDPD5 GET4 GFUS GINS2 GINS3 GJC3 GLB1L2 GLB1L3 GLDC GLI1 GLI2 GLS GMEB1 GMEB2 GMFB GNA12 GNAL GNAZ GNG3 GNPAT GNPDA1 GNPTAB GNPTG GOLGA1 GOLPH3L GOLT1A GORAB GORASP2 GOSR1 GPATCH2L GPC6 GPHN GPLD1 GPR137 GPR153 GPR176 GPR27 GPRASP2 GPRIN1 GPS1 GPS2 GPX4 GRAMD1B GRB10 GRID2 GRIP1 GRK6 GRM4 GRSF1 GRWD1 GSE1 GSK3A GSTA4 GSTO1 GSTO2 GSTZ1 GTF2A1 GTF2E1 GTF3C4 GTPBP3 GUCA1A GULP1 H1-0 H3-3A HAUS4 HAX1 HCFC1R1 HCK HCN4 HDAC1 HDAC5 HDDC3 HDGF HEATR6 HELZ2 HEMK1 HERC1 HERC2 HES1 HES3 HES5 HESX1 HEXIM2 HEY2 HIVEP2 HK1 HLCS HMGN2 HMOX1 HNRNPA1 HNRNPA1L2 HNRNPAB HNRNPC HNRNPF HNRNPH1 HNRNPR HOMEZ HPS1 HRC HROB HS3ST5 HS6ST1 HSD17B14 HSD17B4 HSPA2 HSPA5 HSPB8 HTATIP2 HTR1D HTR3A HTR7 IBA57 IBTK ICMT ID2 ID3 IDO1 IER2 IER5 IFFO1 IFI30 IFI6 IFIT5 IFNLR1 IFRD1 IFT56 IFT70A IFTAP IGDCC3 IGF2BP1 IGFBP2 IGFBP6 IGLON5 IGSF11 IGSF21 IGSF8 IL17RA IL17RD IL32 IL34 ILF2 IMP3 IMP4 ING4 INHBE INO80B INO80D INPP5A INPP5F INPP5J INPP5K INPPL1 IPO4 IPO5 IPO9 IQCC IQCE IQGAP2 IRF1 IRF2 IRF7 IRS1 IRX2 ISG20L2 ISYNA1 ITGA1 ITGA2 ITGA4 ITGA5 ITGA7 ITSN1 ITSN2 IZUMO2 JAK1 JAKMIP2 JAZF1 JMJD1C JMJD4 JMY KARS1 KAT8 KBTBD11 KBTBD4 KCNG1 KCNK1 KCTD1 KCTD11 KCTD2 KCTD6 KDELR1 KDM4C KDM5A KHDC1 KIAA0040 KIAA0930 KIAA1671 KIAA2013 KIF1A KIF1B KIF20B KIF26A KIF2C KIF5A KIFC2 KIRREL2 KLC1 KLF12 KLF13 KLF16 KLHDC10 KLHDC8B KLHL5 KLKB1 KMT2E KPNB1 KRTCAP2 L1TD1 L3MBTL2 LAD1 LAMA5 LAMTOR1 LARP1 LARP1B LCK LCTL LDB2 LDLR LDLRAD3 LETM1 LFNG LHFPL2 LIG3 LIMCH1 LIME1 LIMK2 LIN7A LIN7B LIN7C LIPG LMAN2L LMBR1L LMNB1 LMO7 LMTK3 LOC728743 LPIN2 LRFN4 LRIG1 LRIG2 LRP10 LRP8 LRR1 LRRC14 LRRC2 LRRC27 LRRC41 LRRC8A LRRC8B LRTOMT LTAP1 LTBP1 LTBP4 LUZP1 LY6E LYNX1 LYSMD1 LZTR1 LZTS1 LZTS2 MAFK MAGOH MALL MAML1 MAML3 MAN2A2 MAN2C1 MAP2 MAP2K6 MAP3K12 MAP3K2 MAP3K6 MAP4K1 MAP4K2 MAPK1 MAPK8IP1 MARCHF5 MARCKS MARCKSL1 MARK2 MARK3 MAT1A MATCAP1 MAU2 MBNL2 MBP MCAM MCAT MCF2L2 MCL1 MCM10 MCM5 MCOLN1 MDFI MDFIC MDN1 MDP1 MEAK7 MED12L MED18 MED19 MEF2B MEF2D MEGF6 MELK MEN1 METAP1 METTL17 METTL22 METTL25 METTL25B METTL2A METTL3 MFGE8 MFN2 MGA MGARP MGAT1 MGAT2 MGAT4B MICAL2 MICAL3 MIDN MIER2 MIF MIIP MKNK2 MKRN1 MLLT10 MLPH MMP14 MMP15 MMP16 MMP17 MMP25 MNAT1 MOCS3 MOGS MORC2 MPND MPV17L2 MPZL1 MRAP2 MRC2 MRI1 MRPL19 MRPL23 MRPL24 MRPL28 MRPL34 MRPL37 MRPL40 MRPL43 MRPL44 MRPL48 MRPL52 MRPL55 MRPS10 MRPS14 MRPS27 MRPS31 MRPS5 MRS2 MSL2 MTCH2 MTF2 MTFP1 MTFR1L MTHFD1 MTHFR MTMR10 MTMR12 MTO1 MVD MXI1 MYADM MYB MYC MYCBP2 MYCN MYF6 MYH14 MYLK MYO1E MYOF MYOZ1 MYOZ3 MZT2B NAA15 NAA38 NAA40 NAB1 NAB2 NACC1 NACC2 NAGLU NAIF1 NALF1 NAPB NARS2 NAT9 NAV2 NBEA NCAPD3 NCOA1 NCOA2 NCOA7 NCSTN NDRG2 NDUFA13 NDUFAF7 NDUFC1 NDUFS1 NDUFS3 NDUFV3 NEDD4L NEIL1 NELFA NES NEURL4 NFAT5 NFE2 NFE2L1 NFKB2 NFKBID NFRKB NGDN NGEF NGLY1 NHERF1 NHP2 NHSL1 NHSL3 NICOL1 NKAIN1 NKX3-1 NLE1 NLGN4X NLN NME4 NMT1 NOL11 NOL9 NOP2 NOTCH1 NPEPPS NPIPB5 NPPB NPR1 NPR2 NPRL2 NPTX1 NQO2 NR2C2AP NR2F6 NR3C1 NR4A1 NRCAM NRIP3 NRP2 NRSN2 NSD1 NSMCE4A NTF3 NTMT1 NTS NUAK1 NUAK2 NUCLEOLIN NUDCD1 NUDT22 NUMA1 NUP188 NUP205 NYAP1 OBSL1 OCEL1 OLFM1 OPA3 ORMDL2 OSBPL3 OSBPL6 OSBPL7 OSBPL9 OTUB1 OVCA2 OXA1L P2RX4 PAAF1 PABIR1 PABPN1 PACSIN2 PAFAH1B3 PAM PANK1 PANK4 PAPLN PAPSS2 PAQR7 PARP16 PATZ1 PAXX PBXIP1 PCBP2 PCCA PCCB PCDH1 PCDH7 PCDH8 PCDHGB7 PCDHGC3 PCOLCE2 PDE12 PDE6D PDE7A PDIA5 PDLIM1 PDLIM7 PDPR PDZD8 PEA15 PEBP1 PEDS1 PEF1 PELO PET100 PEX10 PEX11G PEX16 PEX26 PFKFB4 PFKM PGAP3 PGAP6 PGGT1B PHACTR1 PHC1 PHC2 PHF19 PHF23 PHF3 PHF5A PHKG2 PHPT1 PHYH PHYHD1 PHYKPL PIF1 PIGB PIGL PIGM PIGP PIH1D1 PIK3IP1 PIK3R1 PIK3R3 PIM1 PIP5K1A PIP5K1B PIP5KL1 PKD1L2 PKMYT1 PKNOX1 PKNOX2 PKP4 PLA2G3 PLA2G7 PLAU PLBD2 PLCB3 PLCD3 PLD3 PLEKHB1 PLEKHG4 PLEKHG4B PLEKHG5 PLEKHH3 PLEKHM2 PLEKHO2 PLK4 PLOD1 PLS1 PLSCR1 PLXNB1 PMAIP1 PMEL PMM2 PNKD PNMA2 PNMT PNPLA6 PNPO POC1A PODXL POLA2 POLDIP3 POLE2 POLE4 POLL POLR1C POLR2E POLR2F POLR2G POLR2K POLR3B POMC POMGNT1 POMT2 PPFIA3 PPIL1 PPM1B PPM1F PPM1L PPM1N PPP1R12C PPP1R14B PPP1R16A PPP1R16B PPP1R3C PPP1R9A PPP2R2A PPP2R3A PRADC1 PRC1 PRCC PRDM4 PRDX5 PREX1 PRICKLE1 PRKACB PRKAG1 PRKAR1B PRKD3 PRKX PRMT3 PRMT5 PRP4K PRPF18 PRR13 PRR14 PRR15L PRR5L PRR7 PRRC2B PRRX2 PRSS8 PRTG PRX PRXL2A PRXL2B PSD PSEN1 PSMB2 PSMB5 PSMB7 PSMD14 PSMD2 PSMD5 PSMD6 PSMD9 PTAR1 PTCD2 PTEN PTER PTGR1 PTMA PTP4A3 PTPDC1 PTPN18 PTPN9 PTPRN2 PTPRS PTTG1 PUM1 PWP1 PWWP2A PWWP2B PXDN PXN PYCR3 PYDC1 PYGM PYGO2 QRSL1 R3HDM2 RAB11FIP3 RAB11FIP5 RAB12 RAB17 RAB19 RAB1B RAB2A RAB2B RAB37 RAB38 RAB3A RAB42 RAB5B RAB6A RABEP2 RABL3 RABL6 RAD50 RAD51D RAD54L RALBP1 RAMP2 RANBP17 RANGAP1 RAP1GAP2 RAP2A RAP2B RAPGEF1 RAPGEF2 RAPGEF5 RARG RARRES2 RASA2 RASA3 RASGEF1A RASGRF2 RASGRP2 RASIP1 RBBP4 RBCK1 RBL1 RBM22 RBM23 RBM25 RBM28 RBM5 RBMS1 RBPJ RBPMS2 RBX1 RC3H1 RCC2 RCCD1 RCE1 RCN1 RCN2 RCOR1 RCOR2 RECQL4 RECQL5 REEP2 REEP3 REPIN1 RESF1 RETREG3 RETSAT REXO1 REXO2 RFC3 RFFL RFNG RFXANK RGL4 RGS12 RGS2 RHBDD1 RHEBL1 RHOBTB2 RHOF RIC3 RILP RIMKLB RIN1 RIPK1 RMND1 RMND5B RND1 RNF14 RNF144B RNF145 RNF149 RNF157 RNF166 RNF168 RNF175 RNF185 RNF19A RNF215 RNF216 RNF220 RNF26 RNF38 RNF40 RNF44 RNF8 ROR1 ROR2 RORA RORB RPAP1 RPL10A RPL13A RPL17 RPL17-C18orf32 RPL22 RPL35 RPL36AL RPL4 RPLP0 RPN1 RPN2 RPP25L RPP30 RPS11 RPS21 RPS26 RPS29 RPS6 RPS6KA1 RPS6KB1 RPS8 RPTOR RPUSD2 RREB1 RRP15 RSL24D1 RSPH3 RTEL1 RTKN RTN2 RTN4IP1 RTN4RL2 RUFY1 RUFY3 RUNDC3A S100A10 S100A11 S100PBP SACK1F SACM1L SAE1 SALL1 SALL2 SAMD4A SAP30BP SAR1B SARNP SATB1 SBK2 SC5D SCAMP1 SCAND1 SCAPER SCGB3A2 SCHIP1 SCNM1 SCYL1 SDC3 SDCBP2 SDE2 SDHA SDK2 SEC14L2 SEC14L4 SEC24A SEC24D SEC61B SECISBP2 SEL1L SEMA4C SEMA6B SEMA6C SENP1 SEPHS1 SEPSECS SEPTIN11 SEPTIN3 SERHL2 SERPINA5 SERPINB1 SERPINB6 SERPINB9 SERPINE1 SERPINE2 SERPING1 SERPINH1 SERTAD1 SERTAD3 SETD3 SF1 SF3B3 SFRP2 SFT2D3 SFXN5 SGMS2 SGSM1 SGSM2 SGTB SH2B1 SH2D3A SH2D3C SH3BGRL3 SH3BP2 SH3GL1 SHC1 SHC2 SHISA4 SHISA5 SHISAL2B SHKBP1 SIN3A SIPA1L1 SIPA1L2 SIRAL2 SIRT1 SIRT4 SIVA1 SIX4 SKAP2 SKIDA1 SLAIN1 SLBP SLC12A9 SLC16A1 SLC16A12 SLC16A5 SLC18A2 SLC1A3 SLC1A5 SLC22A17 SLC22A23 SLC25A15 SLC25A17 SLC25A40 SLC29A2 SLC2A1 SLC2A11 SLC2A4 SLC2A4RG SLC30A5 SLC33A2 SLC35F1 SLC35F6 SLC37A1 SLC38A10 SLC38A12 SLC43A1 SLC43A2 SLC43A3 SLC45A3 SLC4A3 SLC4A5 SLC4A7 SLC50A1 SLC61A1 SLC67A1 SLC6A6 SLC6A9 SLC7A5 SLC7A7 SLC7A8 SLC8B1 SLFN5 SLMAP SLU7 SMAD3 SMARCA4 SMARCB1 SMC5 SMIM12 SMIM20 SMIM3 SMPD4 SMTN SMUG1 SMYD2 SMYD5 SNAI3 SNAP47 SNAPC5 SNF8 SNRNP40 SNTG2 SNUPN SNX33 SOD3 SOHLH2 SORBS1 SOX11 SOX12 SOX13 SOX21 SP3 SPARC SPART SPC24 SPEN SPIN1 SPINDOC SPP1 SPR SPRED1 SPRTN SPRY1 SPRY2 SPRY4 SPRYD3 SPRYD7 SPTBN1 SQSTM1 SRC SRD5A3 SREK1 SRPK2 SRRM1 SRRT SRSF5 SSBP4 ST13 ST14 ST3GAL2 ST6GALNAC4 STAMBP STAP2 STAT6 STC1 STC2 STK11 STK11IP STK17B STK32C STMN1 STMN3 STOM STON1 STON2 STRA6 STRBP STRIP1 STT3A STX10 STX6 STXBP2 SUFU SUGP1 SULT1A1 SUOX SUPT16H SWAP70 SYCE1L SYNDIG1 SYT7 SYTL1 TAC3 TADA2A TAF12 TAF8 TAFA5 TALDO1 TAMALIN TANGO6 TANK TARBP2 TARS2 TBC1D10A TBC1D10B TBC1D19 TBC1D20 TBC1D22B TBC1D8 TBC1D9B TBKBP1 TBL1XR1 TCEA1 TCF7L1 TCF7L2 TCP11L2 TDRD3 TEAD3 TEF TENM3 TENT5B TERF1 TERF2IP TET3 TFAP4 TFEB TFRC TGIF1 TGOLN2 THNSL2 THOC3 THOC6 THOC7 THY1 THYN1 TIAM1 TIGD5 TIMM10 TIPE1 TJAP1 TLE3 TLK1 TLN1 TM2D2 TM9SF1 TM9SF4 TMA7 TMBIM1 TMCC2 TMED5 TMED8 TMEM115 TMEM120B TMEM121B TMEM129 TMEM132B TMEM140 TMEM141 TMEM143 TMEM147 TMEM161A TMEM167A TMEM170A TMEM18 TMEM184B TMEM186 TMEM198 TMEM208 TMEM209 TMEM222 TMEM231 TMEM234 TMEM250 TMEM258 TMEM53 TMEM74B TMEM80 TMEM88 TMEM92 TMEM9B TMTC1 TMUB2 TMX2 TNFRSF10B TNFRSF10C TNFRSF10D TNFRSF12A TNFRSF25 TNFRSF8 TNFSF11 TNIP2 TNK1 TNNI3 TNNT1 TNNT2 TNRC18 TNRC6C TOB2 TOM1 TOMM6 TOP3B TOR2A TOX4 TP53I11 TP53I3 TP73 TPBG TPCN1 TPGS1 TPM2 TRAF1 TRAF2 TRAF6 TRAM1 TRIB3 TRIM13 TRIM16 TRIM2 TRIM36 TRIM38 TRIM4 TRIM41 TRIM45 TRIM46 TRIM52 TRIM71 TRIM72 TRIM8 TRIOBP TRIP10 TRIP6 TRMT1 TRMT112 TRMT61A TRNP1 TROAP TRPM3 TRPM4 TRPT1 TSC22D4 TSHZ3 TSLIG1 TSN TSNARE1 TSNAX TSPAN14 TSPAN3 TSPAN9 TSPO TSPYL1 TSPYL4 TSR1 TSR3 TTC1 TTC19 TTC28 TTC3 TTC39A TTC4 TTC9 TTC9C TTF2 TTK TTLL1 TTLL6 TTLL7 TTYH3 TUBA1A TUBA1B TUBA1C TUBB6 TUBD1 TUBG1 TUBG2 TUFM TULP1 TULP4 TVP23C TVP23C-CDRT4 TXLNA U2AF2 UBAC1 UBAP2L UBC UBE2D2 UBE2G1 UBE2L6 UBE2Z UBL7 UBLCP1 UBR5 UBTF UBXN1 UBXN2A UCHL1 UCMA UCP2 UGP2 UIMC1 UNC45A UNKL UQCC4 UQCRH URM1 USB1 USE1 USHBP1 USP28 USP54 USP7 VANGL2 VASH2 VASP VCAN VDAC2 VEGFB VEPH1 VGF VIL1 VKORC1 VMA22 VPS26B VPS33B VPS54 VPS72 VRK1 VSIG10 VSIG10L VWA8 WBP1 WBP4 WDFY1 WDPCP WDR19 WDR33 WDR36 WDR4 WDR5 WDR53 WDR54 WDTC1 WEE1 WIPI1 WLS WRAP73 WRNIP1 WSB2 WSCD1 WSCD2 WWC1 WWC2 XBP1 XRCC3 XRCC4 XTBD1 YAP1 YARS1 YARS2 YBX2 YIF1A YIPF2 YJEFN3 YJU2B YPEL1 YWHAZ ZBED11 ZBTB1 ZBTB17 ZBTB18 ZBTB2 ZBTB25 ZBTB3 ZBTB37 ZBTB38 ZBTB39 ZBTB44 ZBTB46 ZBTB48 ZBTB7B ZBTB8B ZC3H18 ZC3H4 ZC3H7B ZC3HC1 ZCCHC17 ZDHHC14 ZDHHC5 ZFAND2A ZFAT ZFP62 ZFP64 ZFP90 ZFTA ZFTRAF1 ZFYVE1 ZFYVE21 ZGPAT ZHX2 ZIC2 ZIC5 ZKSCAN1 ZMIZ1 ZMYND8 ZNF114 ZNF135 ZNF2 ZNF212 ZNF219 ZNF239 ZNF274 ZNF281 ZNF282 ZNF286A ZNF317 ZNF318 ZNF329 ZNF346 ZNF358 ZNF362 ZNF398 ZNF425 ZNF48 ZNF483 ZNF485 ZNF514 ZNF524 ZNF526 ZNF544 ZNF557 ZNF577 ZNF579 ZNF581 ZNF613 ZNF623 ZNF629 ZNF644 ZNF649 ZNF689 ZNF706 ZNF740 ZNF775 ZNF783 ZNF784 ZNF786 ZNF827 ZNF830 ZNG1F ZNRF3 ZRANB1 ZSCAN18 ZSCAN20 ZSWIM4 ZSWIM7 ZW10 ZWILCH ZYG11B
Column: media-2.xlsx-24hrs_E-P-IN-Gene

Genes (1759): A4GALT AACS AADAT AAMP AARS1 ABAT ABCA1 ABCA7 ABCC10 ABHD8 ABL1 ABRAXAS2 ACACA ACAD8 ACADVL ACAP1 ACBD4 ACO1 ACOT2 ACOXL ACSS3 ACTB ACTN4 ACTR1A ACVR1B ADAM15 ADAM22 ADAM9 ADAT1 ADAT3 ADCY6 ADCY9 ADH5 ADNP ADORA2B ADRM1 ADSS1 AFG3L2 AFTPH AGAP5 AGO4 AHCYL1 AHDC1 AHNAK AIG1 AIRIM AJUBA AK4 AKAP11 AKAP12 AKAP7 AKAP8 AKAP9 AKIP1 AKT1 AKT3 ALDH16A1 ALG2 ALPG ANAPC15 ANKFY1 ANKRD26 ANKRD36 ANKRD39 ANKRD46 ANKRD54 ANKRD9 ANKS6 ANO8 ANP32A ANXA1 AP1G1 AP1S1 AP1S3 AP2S1 AP3D1 APBA2 APLP1 AQR ARF1 ARFRP1 ARHGAP22 ARHGAP35 ARHGAP39 ARHGAP42 ARHGEF10 ARHGEF4 ARHGEF40 ARID1A ARID3B ARL3 ARL8B ARMC1 ARPC2 ARPC5L ARSB ASAP3 ASB1 ASB6 ASGR1 ASPSCR1 ASS1 ASXL1 ATAD1 ATAD2B ATF7IP ATP1A2 ATP2B1 ATP5F1D ATP5MC1 ATP5PD ATP6V0B ATP6V1B2 ATP6V1C1 ATP6V1F ATP6V1G1 ATP8B2 ATRIP ATXN1L ATXN2L ATXN7 ATXN7L3 AUNIP AURKB AXIN2 B3GALT1 B3GNT7 B4GALNT3 B4GALT2 B4GALT4 BABAM1 BAD BAG3 BAG5 BBC3 BBS12 BBS5 BBS9 BCAR3 BCAS4 BCDIN3D BCL11A BCL2L11 BCL2L2 BCL2L2-PABPN1 BCL7C BCL9L BCR BDH1 BEND7 BIK BLOC1S1 BLVRB BMF BMP7 BNIP3L BPHL BRAT1 BRD4 BRMS1 BSCL2 BSDC1 BTAF1 BTBD2 BTG2 C14orf93 C18orf32 C19orf47 C1QTNF6 C1orf216 C1orf226 C1orf35 C22orf39 C2CD4C C3 C3orf18 C6orf132 C8orf82 CA4 CABLES2 CACNA1H CACNA2D2 CACNB3 CACNG7 CADPS CALU CAMK2N2 CAMKK2 CAMSAP3 CANX CARD8 CARHSP1 CASP3 CBR4 CBX5 CC2D1A CC2D2A CCDC106 CCDC112 CCDC136 CCDC14 CCDC167 CCDC177 CCDC24 CCDC28A CCDC28B CCDC51 CCDC59 CCDC71 CCDC77 CCDC85C CCM2L CCNG2 CCNI CCNJL CCNL1 CCPG1 CCT7 CCZ1 CD200 CD2BP2 CD52 CD63 CD9 CDC34 CDC42EP1 CDC45 CDCA8 CDH24 CDH3 CDK14 CDK2 CDK2AP1 CDK5RAP3 CDKAL1 CDKN1C CEBPB CEBPZ CECR2 CELSR1 CEMIP2 CENPK CENPV CEP135 CEP15 CEP170B CFAP300 CFDP1 CGNL1 CGRRF1 CHAF1A CHD1 CHD4 CHD6 CHD8 CHEK1 CHLSN CHST12 CHST4 CHST6 CHST8 CIC CILK1 CIRBP CITED2 CKAP4 CKB CKS1B CLASP1 CLCN2 CLDN10 CLDN12 CLDN5 CLDN6 CLIC4 CLINT1 CLK3 CLK4 CLN8 CLP1 CLPSL2 CLSPN CLUH CMTR1 CNIH2 CNNM3 CNOT10 CNTNAP1 COA4 COA8 COBL COL16A1 COL18A1 COL2A1 COL5A1 COMMD4 COMMD9 COMTD1 COPA COPZ1 CORO1B COX19 COX6C COX7C COX8A CPD CPT2 CRABP2 CRACD CRAT CRB2 CREB3 CRKL CRY2 CSAD CSF1 CSKMT CSNK1E CSTF2T CSTF3 CSTPP1 CTBP2 CTBS CTCF CTDSP1 CTNNA1 CTNNBL1 CTSC CUEDC2 CWC22 CXCL12 CXCL5 CXXC5 CYB561D2 CYB5A CYB5D1 CYB5R3 CYBA CYCS CYTH2 CZIB D2HGDH DAB2IP DAZAP1 DBN1 DCLK1 DCTD DCTN1 DCTN2 DCTN3 DCTN4 DCTPP1 DCXR DDA1 DDIT3 DDT DDTL DDX19A DDX19B DDX23 DEDD2 DELE1 DENND2B DENND6A DFFA DHRS3 DIAPH3 DKK3 DLG4 DMKN DMXL1 DNAAF2 DNAJC25 DNAJC4 DNAJC5 DNAJC6 DNAL1 DNM1L DNTTIP2 DOLK DOLPP1 DPCD DPH1 DPH2 DPM1 DPM2 DPM3 DPPA4 DRD4 DRG1 DSE DTNA DUS1L DUSP14 DUSP4 DUSP6 DVL2 DYM E2F3 E2F4 ECE2 ECI2 ECPAS EDEM1 EDF1 EEF1D EEF1G EEIG1 EFNA2 EFS EGLN1 EI24 EIF3I EIF3L EIF4B EIF4E EIF4G1 EIF5A ELAVL2 ELF2 ELK4 ELMO3 ELMOD3 EML1 EML2 EMP3 ENDOV ENHO ENSA EP300 EPB41L1 EPHA2 EPHB3 EPHB4 EPN1 EPS15 ERBB2 ERCC3 ERF ERG28 ESPL1 ESPN ESRRA ETF1 ETFA ETFB ETNK2 ETV1 EXOC1 EXOC7 EXOC8 EXOSC2 EXT1 EZH1 F10 FABP6 FADS1 FADS2 FADS3 FAHD2B FAM114A1 FAM114A2 FAM131A FAM168A FAM174B FAM174C FAM185A FAM43A FAM50B FAM53B FANCE FAR2 FARP2 FASN FAT1 FBLIM1 FBLN1 FBP1 FBRS FBXL15 FBXL18 FBXL19 FBXL7 FBXO10 FBXO17 FBXO27 FBXO41 FBXO9 FBXW5 FCSK FEN1 FES FEZF1 FGD4 FGF2 FGF8 FGFBP3 FGFR2 FGFR3 FGFR4 FHL3 FHOD1 FIGN FIGNL1 FIGNL2 FIZ1 FKBP11 FKBP1B FKBP2 FKBP9 FKRP FLAD1 FLNB FLNC FMO4 FNDC8 FOXB1 FOXH1 FOXI3 FOXJ1 FOXK1 FOXO1 FOXO3 FOXP4 FREM2 FSAF1 FSCN1 FSD1 FUBP3 FURIN FUT1 FZD5 FZD7 GAB2 GAL GAL3ST1 GALNT10 GALNT12 GAMT GAN GAPDHS GARIN1B GATAD2A GBA2 GCAT GCLM GDF11 GDPD5 GFUS GINS2 GINS3 GJC3 GLB1L3 GLDC GLE1 GLI1 GLI3 GLYCTK GMEB1 GMEB2 GMFB GNA12 GNAL GNG10 GNG3 GNPAT GNPDA1 GNPTG GOLGA1 GOLPH3L GORASP2 GOSR1 GPATCH2L GPC6 GPHN GPR137 GPR153 GPR27 GPS1 GPS2 GREB1L GRIP1 GRK6 GRSF1 GRWD1 GSE1 GSK3A GSTA4 GSTO1 GSTO2 GSTZ1 GTF2A1 GTPBP3 GUCA1A GULP1 H1-0 H3-3A HAUS4 HAX1 HCFC1R1 HCK HCN4 HDAC1 HDAC2 HDAC5 HDDC3 HDGF HDHD2 HEATR6 HEMK1 HERC1 HERC2 HES1 HES3 HEXIM2 HIPK3 HIVEP1 HIVEP2 HK1 HLCS HMGN2 HMOX1 HNRNPA1 HNRNPA1L2 HNRNPAB HNRNPC HNRNPF HNRNPH1 HOMEZ HPS1 HRC HRH3 HROB HS3ST5 HSD17B4 HSPA2 HSPB8 HTATIP2 ICMT ID2 ID3 IER2 IER3IP1 IER5 IFFO1 IFI30 IFIT5 IFNLR1 IFRD1 IFT43 IFT70A IFTAP IGDCC3 IGF2BP1 IGFBP2 IGFLR1 IGLON5 IGSF21 IGSF8 IL17RA IL17RD IL32 IMP3 IMP4 INF2 ING4 INO80B INO80D INPP5A INPP5F INPP5J INPPL1 IPO5 IPO9 IQCC IQCE IRF1 IRF2 IRF7 IRS1 ISG20L2 ISYNA1 ITGA2 ITGA5 ITGA7 ITSN2 JAK1 JMJD4 JUND KARS1 KCNG1 KCNK1 KCTD1 KCTD11 KCTD15 KCTD2 KCTD6 KDELR1 KDM4C KDM5A KHDC1 KIAA0930 KIAA1671 KIAA2013 KIF1A KIF1B KIF20B KIF26A KIF2C KIF3B KIFC2 KIRREL2 KLC1 KLF12 KLF13 KLF16 KLF7 KLHDC10 KLHDC8B KLHL5 KLKB1 KMT2D KMT2E KPNB1 KRTCAP2 L3MBTL2 LAMA5 LAMTOR1 LARP1B LCK LDB2 LDLR LDLRAD3 LEMD2 LETM1 LFNG LHX5 LIG3 LIME1 LIMK2 LIN37 LIN7A LIN7B LIN7C LIPG LLGL1 LMAN2L LMBR1L LMNB1 LMO1 LMOD1 LMTK3 LOC728743 LPIN2 LRFN4 LRIG2 LRP10 LRP8 LRR1 LRRC14 LRRC2 LRRC20 LRRC27 LRRC8A LRRC8B LRTOMT LSG1 LSM4 LTBP1 LTBP4 LTBR LY6E LYSMD1 LZTR1 LZTS2 MAGOH MAML1 MAML3 MAN2A2 MAN2C1 MAP2 MAP3K12 MAP3K2 MAP3K6 MAP6 MAPK1 MAPK8IP1 MAPKAPK3 MAPRE3 MARCHF5 MARCKS MARCKSL1 MARK2 MARVELD3 MASTL MAT1A MATCAP1 MBOAT1 MBP MCAM MCF2L2 MCL1 MCM5 MCOLN1 MCRS1 MDFI MDN1 ME3 MEAK7 MED12L MED18 MED19 MED30 MEF2D MELK MEPCE METAP1 METTL16 METTL17 METTL22 METTL25 METTL25B METTL3 MFAP3 MFN2 MGA MGAT1 MGAT2 MGAT3 MGAT4B MICAL2 MICAL3 MIDN MIER2 MIF MIIP MIS18A MKNK1 MKNK2 MLPH MMAB MMP14 MMP15 MMP25 MNAT1 MND1 MOCS3 MORC2 MPHOSPH9 MPND MPV17L2 MPZL1 MRAP2 MRC2 MRPL19 MRPL24 MRPL28 MRPL34 MRPL40 MRPL43 MRPL44 MRPL48 MRPL52 MRPL55 MRPS10 MRPS14 MRPS31 MRPS5 MRS2 MSI2 MSL2 MTFP1 MTFR1 MTHFD1 MTMR12 MTO1 MTRFR MTX3 MVD MVK MXI1 MYADM MYB MYCBP2 MYH14 MYLK MYO1E MYOF MYOZ1 MYOZ3 MZT2B N4BP2L2 NAA38 NAA40 NAB1 NAB2 NACC1 NACC2 NAGLU NAIF1 NAT9 NAV1 NCOA1 NCOA2 NCSTN NDRG2 NDUFA13 NDUFAF7 NDUFS5 NEIL1 NES NEURL4 NFAT5 NFE2 NFE2L1 NFKB2 NFRKB NGEF NHERF1 NHP2 NHSL1 NHSL3 NKAIN1 NLE1 NLN NME4 NOL11 NOL9 NOP2 NOTCH1 NPEPPS NPIPB5 NPM3 NPR2 NPRL2 NPTX1 NQO2 NR2F6 NR4A1 NRCAM NRIP3 NRP2 NRSN2 NSD1 NSMCE4A NT5C3A NTF3 NTMT1 NTNG2 NUAK1 NUAK2 NUDT22 NUMA1 NUMBL NUP188 NYAP1 OBSL1 OCEL1 OLFM1 OPA3 ORMDL2 OSBPL2 OSBPL3 OSBPL7 OSBPL9 OTUB1 OVCA2 OXA1L P2RX4 PAAF1 PABIR1 PABPN1 PACSIN2 PAFAH1B3 PALLD PAM PAMR1 PAN3 PANK1 PANK4 PAPLN PAPSS2 PAQR7 PARP16 PATZ1 PAXX PBXIP1 PCBP2 PCCA PCCB PCDH1 PCDH7 PCDH8 PCDHGB4 PCDHGB6 PCDHGB7 PCDHGC3 PCOLCE2 PDE6D PDE7A PDIA5 PDLIM1 PDS5B PEBP1 PEDS1 PEG10 PELO PET100 PEX10 PEX11G PEX14 PEX16 PEX26 PFAS PFKFB3 PFKFB4 PGAP3 PGAP6 PGGT1B PGPEP1 PHACTR1 PHC2 PHF3 PHF5A PHKG2 PHLPP2 PHPT1 PHYH PHYHD1 PICK1 PIF1 PIGB PIGL PIGP PIH1D1 PIK3IP1 PIK3R1 PIK3R2 PIK3R3 PILRA PIM1 PINK1 PIP5KL1 PKDCC PKMYT1 PKNOX1 PKNOX2 PKP4 PLA2G7 PLCB3 PLCD3 PLCG1 PLD3 PLEKHB1 PLEKHG4 PLEKHG4B PLEKHG5 PLEKHG6 PLEKHH3 PLEKHM2 PLEKHO2 PLOD1 PLSCR1 PLXNB1 PMEL PMM2 PNKD PNMA2 PNPLA6 PODXL POLDIP3 POLE2 POLE4 POLL POLR2E POLR2G POLR2J2 POLR2K POMGNT1 POMT2 POU3F1 PPFIA3 PPIL4 PPM1B PPM1F PPM1L PPM1N PPP1R12C PPP1R14B PPP1R16A PPP1R35 PPP1R3C PPP1R9A PPP2R3A PPWD1 PRADC1 PRC1 PRCC PRDM10 PRDM4 PRDX5 PREX1 PRKACB PRKAG1 PRKD3 PRKX PRMT3 PRMT5 PRP4K PRR13 PRR14 PRR19 PRR5L PRR7 PRRC2B PRSS23 PRTG PRX PRXL2A PRXL2B PSD PSEN1 PSENEN PSMB2 PSMB5 PSMB7 PSMD14 PSMD2 PSMD6 PSMD9 PTEN PTER PTGDS PTGR1 PTMA PTP4A3 PTPDC1 PTPN13 PTPN18 PTPN9 PTPRCAP PTPRJ PTPRS PUM1 PWP1 PWWP2A PXDN PXN PYCR3 PYGM PYGO2 PYROXD2 R3HDM2 RAB11FIP2 RAB11FIP5 RAB12 RAB17 RAB2B RAB37 RAB38 RAB3A RAB42 RAB5B RAB6A RABEP2 RAD50 RAD51D RAD54L RALB RALBP1 RANGAP1 RAP1GAP2 RAP2A RAP2B RAPGEF1 RAPGEF2 RARG RASA2 RASA3 RASGEF1A RASGRP2 RASIP1 RBCK1 RBM19 RBM22 RBM23 RBM24 RBM45 RBMS1 RBPJ RBPMS2 RBX1 RC3H1 RCAN3 RCC2 RCCD1 RCE1 RCN1 RCN2 RCOR1 RCOR2 RECQL4 RECQL5 REEP2 REEP3 REPIN1 RESF1 RETREG3 RETSAT REXO1 RFC3 RFFL RFNG RGL4 RGS12 RGS2 RHBDD1 RHOB RHOF RIC3 RIMKLB RIPK1 RMND1 RND1 RNF14 RNF145 RNF152 RNF175 RNF185 RNF19A RNF215 RNF220 RNF26 RNF38 RNF40 RNF44 RNF8 ROR1 ROR2 RORA RP9 RPAP1 RPL10A RPL13A RPL17 RPL17-C18orf32 RPL22 RPL35 RPL36AL RPL4 RPLP0 RPN1 RPN2 RPP25L RPP30 RPS21 RPS23 RPS26 RPS29 RPS6KA1 RPS6KB2 RPS8 RPTOR RREB1 RRP15 RSL24D1 RSPO1 RTEL1 RTKN RTN2 RTN4RL2 RUFY1 RUFY3 RUNX1T1 RWDD1 RXRA SACK1F SAE1 SALL1 SALL2 SAMD4A SAP30BP SAR1B SARNP SATB1 SC5D SCAND1 SCAPER SCGB3A2 SCHIP1 SCNM1 SCNN1A SCOC SCYL1 SDCBP2 SDE2 SDK2 SEC14L4 SEC24A SEC24D SEC61B SEL1L SEMA4C SEMA5A SEMA6B SEMA6C SEPHS1 SEPSECS SERHL2 SERPINA5 SERPINB1 SERPINB6 SERPINB9 SERPINE2 SERPING1 SERPINH1 SERTAD1 SERTAD2 SERTAD3 SETBP1 SETD1B SETD3 SEZ6 SF1 SFRP2 SFXN2 SFXN5 SGCE SGSM1 SGSM2 SGTB SH2B1 SH2D3A SH3BGRL3 SH3GL1 SHC1 SHC2 SHISA4 SHISA5 SHISAL2B SHKBP1 SIN3A SIPA1L1 SIPA1L2 SIRAL2 SIRT1 SIRT4 SIVA1 SIX4 SLAIN1 SLBP SLC12A9 SLC1A3 SLC1A5 SLC22A17 SLC22A23 SLC25A15 SLC25A27 SLC2A1 SLC2A11 SLC2A4RG SLC33A2 SLC35F1 SLC38A10 SLC38A12 SLC43A1 SLC43A3 SLC45A3 SLC45A4 SLC4A5 SLC4A7 SLC50A1 SLC61A1 SLC67A1 SLC6A6 SLC6A9 SLFN5 SLMAP SMAD3 SMAD5 SMAGP SMARCA4 SMARCB1 SMC5 SMG6 SMIM12 SMOC1 SMPD4 SMTN SMUG1 SMYD5 SNAP47 SNAPC5 SNF8 SNUPN SNX33 SOHLH2 SOX1 SOX10 SOX11 SOX12 SOX13 SOX21 SP3 SPC24 SPEN SPINDOC SPNS1 SPRED1 SPRTN SPRY1 SPRY4 SPRYD3 SPTBN1 SPTLC2 SQSTM1 SRC SRCAP SREK1 SRP14 SRPK2 SRR SRRT SRSF5 SSBP4 SSR3 SSX2IP ST13 ST14 ST3GAL2 ST6GALNAC4 STAP2 STAT6 STC2 STK11 STK32C STMN1 STMN3 STON1 STON2 STRA6 STRBP STRIP1 STRN4 STT3A STX10 STX6 SUFU SUOX SUPT16H SWAP70 SYCE1L SYNDIG1 SYTL1 TAC3 TADA2A TAF12 TAF1B TALDO1 TAMALIN TANK TARBP2 TARS2 TBC1D10A TBC1D10B TBC1D19 TBC1D20 TBC1D22B TBKBP1 TBL1XR1 TCEA1 TCF7L1 TCF7L2 TDRD3 TEAD3 TEF TENM3 TERF1 TERF2IP TFAP4 TGFB2 TGFBR1 TGIF1 TGOLN2 THAP7 THBS4 THOC6 THOC7 THY1 THYN1 TIAM1 TIGD5 TIMM10 TIMMDC1 TJAP1 TLE3 TLN1 TM2D2 TM9SF4 TMA7 TMBIM1 TMCC2 TMEM106C TMEM115 TMEM120B TMEM121B TMEM129 TMEM132B TMEM143 TMEM147 TMEM160 TMEM168 TMEM170A TMEM179 TMEM185B TMEM186 TMEM208 TMEM209 TMEM218 TMEM222 TMEM231 TMEM234 TMEM250 TMEM258 TMEM39A TMEM44 TMEM53 TMEM88 TMEM92 TMEM9B TMTC1 TMUB2 TMX2 TNFRSF10C TNFRSF12A TNFRSF19 TNFRSF1A TNFRSF25 TNFSF11 TNK1 TNNI3 TNNT1 TNNT2 TNPO3 TNRC6C TOB2 TOM1 TOMM5 TOP3B TOR2A TOX4 TP53I11 TP53I3 TP73 TPBG TPCN1 TPD52L2 TPGS1 TRAF2 TRAF6 TRAM1 TRIB3 TRIM2 TRIM23 TRIM36 TRIM38 TRIM4 TRIM41 TRIM45 TRIM46 TRIM52 TRIM71 TRIM8 TRIP10 TRIP6 TRMT1 TRMT112 TRMT61A TROAP TRPM3 TRPM4 TRPT1 TSC22D1 TSC22D4 TSN TSNARE1 TSNAX TSPAN14 TSPAN18 TSPAN9 TSPYL1 TSPYL4 TSR1 TSR3 TTC19 TTC3 TTC4 TTC9C TTF1 TTF2 TTK TTLL1 TTLL5 TTLL6 TTLL7 TTYH3 TUBA1A TUBA1B TUBA1C TUBB6 TUBG1 TUBG2 TUFM TULP4 TUT1 TWSG1 TXLNA TYRO3 U2AF1L4 U2AF2 UBAC1 UBB UBE2D2 UBE2G1 UBE2L6 UBE2Z UBE3B UBLCP1 UBR5 UBTF UBXN1 UBXN2A UCP2 UHRF2 UNC45A UNKL UQCC4 URB1 URM1 USB1 USE1 USHBP1 USP2 USP28 USP43 USP54 USP7 VANGL2 VASP VCAN VDAC2 VEGFA VEGFB VEPH1 VGF VIL1 VMA22 VPS33B VRK1 VSIG10 VSIG10L VWA8 WDFY1 WDFY2 WDR19 WDR36 WDR5 WDR54 WDTC1 WEE1 WLS WNT8A WRAP73 WRNIP1 WSCD2 WWC1 WWC2 XBP1 XTBD1 YAP1 YARS2 YBX2 YIF1A YIPF2 YME1L1 YWHAZ ZBTB1 ZBTB17 ZBTB18 ZBTB2 ZBTB25 ZBTB3 ZBTB38 ZBTB39 ZBTB46 ZBTB7B ZC3H18 ZC3H4 ZC3HC1 ZDHHC5 ZEB2 ZFAT ZFP62 ZFP64 ZFTA ZFTRAF1 ZGPAT ZHX2 ZIC2 ZIC5 ZNF114 ZNF2 ZNF212 ZNF219 ZNF239 ZNF274 ZNF282 ZNF318 ZNF32 ZNF329 ZNF346 ZNF358 ZNF362 ZNF385B ZNF398 ZNF425 ZNF48 ZNF483 ZNF485 ZNF514 ZNF524 ZNF526 ZNF532 ZNF544 ZNF557 ZNF579 ZNF581 ZNF623 ZNF629 ZNF688 ZNF689 ZNF740 ZNF775 ZNF783 ZNF784 ZNF785 ZNF786 ZNF827 ZNF830 ZNG1F ZNRF3 ZRANB1 ZSCAN18 ZSCAN20 ZSWIM4 ZSWIM7 ZW10 ZWILCH ZYG11B
Column: media-2.xlsx-48hrs_E-P-IN-Gene

Paper: PMC11142193 (part 3 of 5)
